Paper: PMC4528681
Gene lists read by software from the paper's tables and supplementary files (Rummagene). Names were converted to human gene symbols, whatever the organism studied; row order is not kept.

Column: 12864_2015_1724_MOESM4_ESM.xls-Additional_File3_Table_S3-Gene_Name
Genes (33): GGT1 EXPH5 TIA1 TK2 TEFM MTDH ACOT6 DNAJC1 PER3 ELMOD3 DDIT3 RAB11FIP5 PPP2R5E UBE3D TUBGCP2 ZNHIT2 GGCX CDKAL1 GPR161 PJA2 SRFBP1 SWSAP1 KIAA0319 LMTK3 CYP27B1 EEF2 SHROOM2 DDX20 RNASEH2C SFI1 ARFRP1 ZFP30 OSGIN2
